Gene lists read by software from the paper's tables and supplementary files (Rummagene). Names were converted to human gene symbols, whatever the organism studied; row order is not kept.

Genes (6): MUC16, MUC2, MUC1, MUC6, MUC4, MUC5AC
Column: pone.0086111.s001.xls-Sheet1-Table_S1_MUC_expression_in_the_normal_epithelium
Caption: (73.3%, 44/60), MUC4 (51.7%, 31/60), MUC5AC (15%, 9/60) and MUC6 (11.7%, 7/60) (Figure 1, **Table S1**)  MUC expression in the normal epithelium.(XLS)  Click here for additional data file

Paper: PMC3982950
